Paper: PMC12553457 (part 3 of 6)
Gene lists read by software from the paper's tables and supplementary files (Rummagene). Names were converted to human gene symbols, whatever the organism studied; row order is not kept.

Column: 041738-T-s001.xlsx-Table_S13-Table_S13_B-Cells_DEG_Between_Arterial_and_Venous_Clots
Genes (1573): ABCF1, ABI1, ABLIM1, ABR, ACAP2, ACBD6, ACSM3, ACTB, ACTG1, ACTR2, ACTR3, ACYP2, ADAM10, ADAM19, ADAM28, ADD1, ADD3, ADGRE5, ADK, ADNP, AEBP2, AFF1, AFF3, AFF4, AFTPH, AGO3, AGPAT5, AGTPBP1, AHI1, AKAP13, AKAP9, AKNA, AKT3, ALG13, ALOX5, AMD1, ANAPC16, ANKHD1, ANKIB1, ANKRD11, ANKRD12, ANKRD17, ANKRD44, ANP32A, ANP32B, ANP32E, AP2B1, AP3B1, APBB1IP, APLP2, APPL1, APRT, ARAP2, ARB2A, ARF1, ARF6, ARFGEF1, ARGLU1, ARHGAP15, ARHGAP24, ARHGAP25, ARHGAP26, ARHGDIB, ARHGEF18, ARID1A, ARID1B, ARID2, ARID4B, ARID5B, ARIH1, ARL15, ARL6IP1, ARL6IP4, ARL6IP5, ARLN, ARPC1B, ARPC2, ARPC3, ARPC4, ARPC5, ARRDC2, ASAP1, ASCC3, ASH1L, ASXL1, ATAD2B, ATF4, ATF7IP, ATF7IP2, ATG12, ATG7, ATM, ATOSA, ATP11B, ATP2A3, ATP2B1, ATP5F1D, ATP5F1E, ATP5MC2, ATP5MC3, ATP5ME, ATP5MF, ATP5MG, ATP5MJ, ATP5MK, ATP5PF, ATP5PO, ATP6V0B, ATP6V0C, ATP6V0E1, ATP6V1G1, ATP8A1, ATP8B1, ATP9B, ATRX, ATXN1, AUTS2, AVL9, B2M, B4GALT1, BABAM2, BACH1, BACH2, BANK1, BANP, BAX, BAZ1A, BAZ2B, BBS9, BBX, BCAS3, BCL11A, BCL2, BCL2A1, BCLAF1, BICD1, BICRAL, BIRC2, BIRC3, BIRC6, BLK, BLNK, BLTP1, BMP2K, BNIP3L, BOD1L1, BPTF, BRAF, BRD10, BRD2, BRD4, BRK1, BRWD1, BTBD7, BTBD9, BTF3, BTG1, BTG2, BZW1, C11orf58, C12orf42, C12orf57, C19orf53, C1GALT1, C6orf62, CACYBP, CALM1, CALM2, CALR, CAMK1D, CAMK2D, CAMKMT, CAP1, CAPN7, CAPZA1, CAPZB, CARD11, CASK, CAST, CBFA2T2, CBL, CBLB, CBX3, CCDC88C, CCDC91, CCM2, CCND3, CCNH, CCNI, CCNL1, CCNY, CCR7, CCSER1, CCSER2, CCT3, CCT6A, CD164, CD22, CD37, CD40, CD44, CD47, CD48, CD52, CD53, CD69, CD74, CD79A, CD79B, CD81, CD82, CD83, CD96, CDC27, CDC37, CDC42, CDC42SE1, CDC42SE2, CDK13, CDK14, CDK17, CDK19, CDKAL1, CDV3, CDYL, CEBPZ, CELF1, CELF2, CEMIP2, CEP170, CEP350, CERS4, CERT1, CFDP1, CFL1, CFLAR, CHCHD10, CHCHD2, CHD2, CHD4, CHD6, CHD7, CHD9, CHLSN, CHMP4A, CHORDC1, CHPT1, CHST11, CHST15, CHURC1, CIB1, CIITA, CIRBP, CLASP1, CLASP2, CLEC2D, CLIC1, CLIC4, CLK1, CMIP, CMSS1, CMTM6, CMTM7, CNBP, CNOT1, CNOT2, CNOT4, CNOT6L, CNPY3, CNR2, CNTRL, COA1, COBLL1, COG5, COL19A1, COMMD10, COMMD6, COP1, CORO1A, COTL1, COX17, COX4I1, COX5B, COX6A1, COX6B1, COX6C, COX7A2, COX7B, COX7C, COX8A, COXFA4, CREB1, CREBBP, CREBRF, CREM, CRIP1, CRLF3, CSDE1, CSF3R, CSNK1A1, CSNK1G3, CSTB, CTDSPL2, CTNNB1, CTSS, CTSZ, CUL3, CUX1, CXCL8, CXCR4, CYB5R4, CYBA, CYBB, CYFIP2, CYLD, CYRIA, CYRIB, CYTH1, DAD1, DARS1, DAZAP2, DBI, DDIT4, DDT, DDX17, DDX18, DDX21, DDX24, DDX27, DDX3X, DDX46, DDX5, DDX6, DEK, DENND1A, DENND4A, DENND5A, DENND5B, DGKD, DHRSX, DHX36, DIAPH2, DIP2B, DIPK1A, DLG1, DMXL1, DNAJA1, DNAJB1, DNAJB14, DNAJB6, DNAJC7, DNAJC8, DNM2, DOCK10, DOCK11, DOCK2, DOCK4, DOCK5, DOCK8, DPYD, DRAP1, DTNBP1, DUSP1, DUSP2, DYM, DYNC1I2, DYNLL1, DYRK1A, EBF1, EDF1, EEF1A1, EEF1B2, EEF1D, EEF1G, EEF2, EHMT1, EID1, EIF1, EIF1AX, EIF1B, EIF2S2, EIF2S3, EIF3A, EIF3D, EIF3E, EIF3F, EIF3G, EIF3H, EIF3J, EIF3K, EIF3L, EIF3M, EIF4A1, EIF4A2, EIF4B, EIF4G2, EIF4G3, EIF5, EIF5A, EIF5B, ELF1, ELF2, ELK3, ELMO1, ELOB, ELOVL5, ELP4, EMB, EML4, EMP3, ENO1, ENY2, EP300, EPB41, EPC1, EPC2, EPS15, ERBIN, ERC1, ERGIC1, ERH, ERICH1, ERP29, ESR2, ETS1, ETV6, EVI2B, EVI5, EVL, EXOC4, EXOC6, EZR, FAF1, FAM107B, FAM117B, FAM133B, FAM13B, FAM177A1, FAM53B, FARS2, FAU, FBXL17, FBXL20, FBXO11, FBXW11, FBXW7, FCHSD2, FCRL1, FHIT, FILIP1L, FLI1, FMNL1, FNBP1, FNBP4, FNDC3A, FNDC3B, FNIP1, FOS, FOXN3, FOXO1, FOXO3, FOXP1, FRYL, FTH1, FTL, FTO, FUS, FUT8, FXR1, FXYD5, FYN, FYTTD1, G3BP2, GAB2, GABARAP, GABARAPL2, GADD45B, GALNT2, GAPDH, GARRE1, GATAD2A, GATAD2B, GBE1, GDI2, GGA2, GGNBP2, GIGYF2, GIT2, GLG1, GLIPR1, GLS, GMFG, GNA12, GNA13, GNAI2, GNAS, GNB1, GNB5, GNG2, GNG5, GNG7, GNPTAB, GOLGA4, GOLM2, GPATCH8, GPBP1, GPCPD1, GPHN, GPR183, GPSM3, GPX4, GRB2, GRK3, GRK5, GSAP, GSK3B, GSTP1, GTF2I, GTF3A, GUK1, GYPC, H2AZ1, H2AZ2, H3-3A, H3-3B, H4C3, HADHA, HBA1, HBA2, HBB, HECTD1, HEMGN, HERC1, HERC4, HERPUD1, HIF1A, HINT1, HIP1, HIVEP1, HIVEP2, HLA-A, HLA-B, HLA-C, HLA-DMA, HLA-DMB, HLA-DPA1, HLA-DPB1, HLA-DQA1, HLA-DQB1, HLA-DRA, HLA-DRB1, HLA-DRB5, HLA-E, HLA-F, HMBOX1, HMGB1, HMGN1, HMGN2, HNRNPA0, HNRNPA1, HNRNPA2B1, HNRNPA3, HNRNPDL, HNRNPF, HNRNPH1, HNRNPH3, HNRNPK, HNRNPM, HNRNPR, HNRNPU, HNRNPUL1, HOOK3, HPCAL1, HSH2D, HSP90AA1, HSP90AB1, HSP90B1, HSPA1A, HSPA1B, HSPA8, HSPB1, HSPD1, HSPE1, HSPH1, ID3, IDS, IER2, IER5, IFI16, IFI30, IFNGR2, IGF1R, IK, IKZF1, IKZF3, IL2RG, ILF3, ILRUN, IMMP2L, INPP5A, INPP5D, INTS6, IQGAP1, IQSEC1, IRF1, IRF2, IRF2BP2, IRF4, ISCU, ISG20, ITCH, ITFG1, ITGA4, ITM2B, ITPR1, ITPR2, ITSN2, JAK1, JARID2, JAZF1, JMJD1C, JOSD1, JTB, JUN, JUNB, JUND, KANSL1, KAT6A, KAT6B, KATNBL1, KCMF1, KDM2A, KDM2B, KDM4B, KDM4C, KDM5A, KDM6A, KDM6B, KDM7A, KHDRBS1, KHDRBS2, KIF2A, KLF12, KLF2, KLF6, KLHL24, KLHL5, KMT2A, KMT2C, KMT2E, KPNA4, KPNB1, KRAS, KRT10, KRTCAP2, KTN1, LAMTOR5, LAPTM5, LARGE1, LARP4B, LAT2, LBR, LCOR, LCORL, LDHA, LDLRAD4, LGALS1, LIMD2, LITAF, LMBRD1, LNPEP, LPP, LRBA, LRCH1, LRCH3, LRRFIP1, LRRK2, LSM14A, LSM7, LSM8, LTB, LUC7L2, LY86, LY9, LYN, LYST, MACF1, MAD1L1, MALT1, MAML2, MAML3, MAN1A2, MAN2A1, MANBA, MAP1LC3B, MAP2K4, MAP3K1, MAP3K2, MAP3K5, MAP3K8, MAP4, MAP4K4, MAPK1, MAPK8IP3, MAPKAP1, MARCKS, MARF1, MARK3, MBD2, MBD5, MBNL1, MBNL2, MBNL3, MBP, MCL1, MCPH1, MCTP2, MCUB, MECP2, MED13, MED13L, MEF2A, MEF2C, METAP2, MGAT5, MGMT, MICAL3, MICU1, MICU2, MIDN, MIER1, MIS18BP1, MKLN1, MKNK2, MOB1A, MOB3A, MON2, MORC3, MORF4L1, MPHOSPH8, MRPL52, MRPS21, MRTFA, MS4A1, MSI2, MT-ATP6, MT-ATP8, MT-CO1, MT-CO2, MT-CO3, MT-CYB, MT-ND2, MT-ND3, MT-ND4, MT-ND4L, MT-ND5, MT-ND6, MTFR1, MTMR3, MTPN, MTSS1, MXD1, MXI1, MYCBP2, MYL12A, MYL12B, MYL6, MYO1F, MYO9A, MYO9B, MZT2B, N4BP2L2, NACA, NAMPT, NAP1L1, NASP, NCF1, NCK2, NCOA1, NCOA2, NCOA3, NCOR1, NDUFA1, NDUFA11, NDUFA13, NDUFB1, NDUFB11, NDUFB2, NDUFB4, NDUFB8, NDUFS5, NDUFV2, NEDD8, NEDD9, NEK7, NFAT5, NFATC3, NFE2L2, NFKB2, NFKBIA, NFKBID, NGLY1, NIBAN3, NIN, NIPBL, NKTR, NLRC5, NLRP1, NME2, NMT1, NOL7, NOP10, NOP53, NOP58, NPEPPS, NPM1, NR3C1, NR4A1, NR4A2, NRDC, NRF1, NSA2, NSD1, NSD3, NSMCE2, NT5C2, NT5DC1, NUCKS1, NUCLEOLIN, NUMB, NUP88, NUP98, OAZ1, OGA, ORAI2, ORMDL1, OSBPL10, OSBPL8, OST4, P2RX5, P2RY8, P4HA1, PA2G4, PABPC1, PABPC4, PACS1, PAFAH1B1, PAIP2, PALM2AKAP2, PAM, PAN3, PAPOLA, PARK7, PARP1, PARP14, PARP4, PARP8, PAX5, PBRM1, PBX3, PCBP1, PCBP2, PCED1B, PCGF5, PCM1, PCMTD1, PCNX1, PDCD4, PDE3B, PDE4B, PDE4D, PDE7A, PDE7B, PDE8A, PDIA3, PDIA6, PDS5A, PDS5B, PDSS2, PEBP1, PELI1, PET100, PFDN5, PFKFB3, PFN1, PGK1, PHACTR1, PHACTR4, PHC3, PHF14, PHF20, PHF20L1, PHF21A, PHF3, PHIP, PHKB, PHTF2, PIAS1, PIBF1, PICALM, PIK3AP1, PIK3CA, PIK3CB, PIK3CD, PIK3R5, PIKFYVE, PIM3, PIP4K2A, PKN2, PLCG2, PLCL2, PLEKHA2, PLEKHG1, PLEKHO1, PLIN2, PMAIP1, PMEPA1, PNISR, PNN, PNRC1, PNRC2, POGZ, POLR1D, POLR2L, POMP, POU2F1, POU2F2, PPBP, PPDPF, PPHLN1, PPIA, PPIB, PPIG, PPM1B, PPM1K, PPP1CB, PPP1R10, PPP1R12A, PPP1R15A, PPP1R16B, PPP1R2, PPP2R2A, PPP2R5C, PPP2R5E, PPP3CA, PPP3CC, PPP3R1, PPP4R3A, PPP4R3B, PPP6R2, PPP6R3, PRDM2, PRDX1, PRDX5, PRELID1, PREX1, PRKAR1A, PRKCB, PRKCE, PRKD3, PRKDC, PRKRIP1, PRMT1, PRP4K, PRPF38B, PRPF40A, PRR13, PRRC2B, PRRC2C, PSAP, PSEN1, PSMA1, PSMA2, PSMA4, PSMA7, PSMB1, PSME1, PSME2, PTBP2, PTBP3, PTEN, PTGES3, PTK2, PTK2B, PTMA, PTP4A2, PTPN1, PTPN12, PTPRA, PTPRC, PTPRJ, PUM1, PUM2, PXK, QKI, R3HDM2, RAB10, RAB11A, RAB11FIP1, RAB1A, RAB21, RAB2A, RAB3GAP1, RAB3GAP2, RAB7A, RAB8B, RABAC1, RABEP1, RABGAP1, RABGAP1L, RABGEF1, RAC1, RAC2, RACK1, RAD51B, RAF1, RALGAPA1, RALGPS2, RAN, RAP1A, RAP1B, RAP1GDS1, RAPGEF1, RAPGEF2, RAPGEF6, RASA1, RASA2, RASA3, RASSF2, RASSF3, RB1, RB1CC1, RBBP4, RBM17, RBM23, RBM25, RBM26, RBM3, RBM33, RBM38, RBM39, RBM6, RBM8A, RBMX, RBPJ, RBX1, RC3H1, RCSD1, REL, RERE, RESF1, REV3L, RFTN1, RFX3, RFX7, RGS2, RHBDD1, RHBDF2, RHOA, RHOG, RHOH, RICTOR, RIOK3, RIPOR2, RLF, RNASET2, RNF111, RNF13, RNF145, RNF149, RNF169, RNF19A, RNF213, RNF38, RNGTT, RNMT, RNPS1, ROCK1, RPA3, RPL10, RPL10A, RPL11, RPL12, RPL13, RPL13A, RPL14, RPL15, RPL17, RPL18, RPL18A, RPL19, RPL21, RPL22, RPL22L1, RPL23, RPL23A, RPL24, RPL26, RPL27, RPL27A, RPL28, RPL29, RPL3, RPL30, RPL31, RPL32, RPL34, RPL35, RPL35A, RPL36, RPL36A, RPL36AL, RPL37, RPL37A, RPL38, RPL39, RPL4, RPL41, RPL5, RPL6, RPL7, RPL7A, RPL8, RPL9, RPLP0, RPLP1, RPLP2, RPRD2, RPS10, RPS11, RPS12, RPS13, RPS14, RPS15, RPS15A, RPS16, RPS17, RPS18, RPS19, RPS2, RPS20, RPS21, RPS23, RPS24, RPS25, RPS26, RPS27, RPS27A, RPS27L, RPS28, RPS29, RPS3, RPS3A, RPS4X, RPS4Y1, RPS5, RPS6, RPS6KA3, RPS6KA5, RPS7, RPS8, RPS9, RPSA, RRAS2, RREB1, RSBN1L, RSF1, RSL1D1, RSL24D1, RSRC1, RSRC2, RTF1, RTRAF, RUBCN, RUBCNL, RUNX1, RYBP, S100A10, S100A11, S100A6, SAMTOR, SAP18, SARAF, SAT1, SBF2, SCAF11, SCAF8, SCAPER, SCFD1, SCLT1, SDCBP, SDCCAG8, SEC11A, SEC14L1, SEC24B, SEC61B, SEC61G, SEC62, SEL1L3, SELENOH, SELENOK, SELL, SENP5, SENP6, SENP7, SEPTIN2, SEPTIN6, SEPTIN7, SEPTIN9, SERBP1, SERF2, SERP1, SESN3, SET, SETBP1, SETD2, SETD5, SETX, SF1, SF3B1, SF3B2, SFPQ, SGMS1, SH3BGRL, SH3BGRL3, SH3BP5, SH3KBP1, SHISAL2A, SHOC2, SIDT1, SIK3, SIPA1L1, SIPA1L3, SKAP1, SKAP2, SKP1, SLA, SLC12A6, SLC25A3, SLC25A37, SLC25A5, SLC25A6, SLC38A1, SLC38A2, SLC44A2, SLMAP, SLTM, SMAD2, SMAD3, SMAP1, SMAP2, SMARCA2, SMARCA5, SMARCC1, SMCHD1, SMG1, SMIM14, SMYD3, SND1, SNED1, SNRK, SNRPB, SNRPB2, SNRPD2, SNRPD3, SNRPF, SNRPG, SNU13, SNX2, SNX25, SNX29, SNX3, SNX6, SNX9, SOD1, SOD2, SON, SORL1, SOS1, SOS2, SP100, SP110, SP140, SP3, SPAG9, SPCS1, SPCS2, SPECC1L, SPG11, SPIB, SPIDR, SPOPL, SPPL3, SPTLC2, SQSTM1, SREBF2, SRGN, SRP14, SRPK2, SRRM1, SRRM2, SRSF10, SRSF2, SRSF3, SRSF4, SRSF5, SRSF7, SRSF9, SSBP1, SSH2, SSR2, SSR4, ST13, ST6GAL1, ST6GALNAC3, ST8SIA4, STAG1, STAG2, STAP1, STAT3, STAT6, STAU2, STIM1, STIM2, STK10, STK17A, STK17B, STK38, STK4, STRBP, STRN3, STT3B, STX7, SUB1, SUCLG2, SUMO1, SUMO2, SUSD6, SWAP70, SYAP1, SYF2, SYK, SYNE1, SYNE2, SYNGR2, SYNRG, SYPL1, TAB2, TAF15, TAF1D, TAF3, TAF7, TAGLN2, TAMALIN, TANC2, TANK, TAOK1, TAOK3, TAPBP, TAPT1, TASOR2, TAX1BP1, TBC1D1, TBC1D22A, TBC1D5, TBCA, TBCK, TBL1X, TBL1XR1, TCEA1, TCF12, TCF25, TCF4, TCP11L2, TENT2, TERF2IP, TET2, TET3, TFCP2, TGFB1, TGFBR2, TGOLN2, THADA, TIMP1, TLK1, TLK2, TLN1, TM9SF3, TMA7, TMBIM4, TMBIM6, TMCC1, TMEM117, TMEM123, TMEM131, TMEM131L, TMEM154, TMEM156, TMEM243, TMEM258, TMEM50A, TMEM59, TMF1, TMOD3, TMPO, TMSB10, TMSB4X, TNFAIP3, TNFAIP8, TNFRSF13C, TNFRSF1B, TNKS, TNPO1, TNRC6A, TNRC6B, TOMM20, TOMM7, TOP2B, TPD52, TPI1, TPK1, TPM3, TPM4, TPT1, TRA2A, TRA2B, TRAF3, TRAF3IP3, TRAF5, TRAK1, TRAM1, TRANK1, TRAPPC10, TRAPPC9, TRIM38, TRIM44, TRIO, TRIP12, TRIR, TRMT112, TRPC4AP, TRPM7, TRPS1, TRRAP, TSC22D3, TSPAN33, TTC17, TTC3, TTC7A, TUBA1B, TUT4, TUT7, TXNIP, TYMP, TYROBP, UBA52, UBAC2, UBALD2, UBB, UBC, UBE2B, UBE2D2, UBE2D3, UBE2E1, UBE2E2, UBE2G1, UBE2H, UBE2I, UBE2K, UBE2R2, UBE3A, UBE3C, UBL5, UBR1, UBR2, UBR3, UBR5, UBXN1, UBXN4, UHRF2, UMAD1, UPF2, UQCR10, UQCR11, UQCRB, UQCRH, USP15, USP24, USP25, USP3, USP32, USP34, USP47, USP6NL, USP8, USP9X, UST, UTRN, UVRAG, UXT, VAMP2, VAPA, VASP, VAV3, VDAC1, VIM, VMP1, VOPP1, VPREB3, VPS13A, VPS13B, VPS13C, VPS35, VPS37B, VPS8, VTI1A, WAC, WASF2, WASHC4, WDFY2, WDFY4, WDR26, WDR33, WDR70, WDR83OS, WIPF1, WNK1, WSB1, WWOX, WWP2, XKR6, XPO1, XRCC6, XRN1, XYLT1, YBX1, YBX3, YPEL3, YPEL5, YTHDC1, YWHAB, YWHAZ, YY1, ZBTB1, ZBTB20, ZC3H15, ZC3HAV1, ZCCHC7, ZDHHC14, ZDHHC20, ZEB1, ZEB2, ZFAND3, ZFC3H1, ZFP36, ZFP36L1, ZFP36L2, ZFR, ZHX2, ZMYM2, ZMYND8, ZNF148, ZNF292, ZNF33A, ZNF407, ZNF609, ZNF638, ZNF644, ZNF652, ZNF654, ZNF706, ZNF721, ZSWIM6

Column: 041738-T-s001.xlsx-Table_S14-Table_S14_CD4_T-Cells_DEG_Between_Arterial_and_Venous_Clots
Genes (1330): AAK1, ABI1, ABLIM1, ABRACL, ABTB3, ACAP1, ACAP2, ACTB, ACTG1, ACTR2, ACTR3, ACYP2, ADAM10, ADAR, ADD3, ADK, AEBP2, AFF1, AGO3, AGTPBP1, AKAP13, AKT3, ALKBH7, ALOX5AP, AMD1, ANAPC16, ANK3, ANKH, ANKHD1, ANKIB1, ANKRD11, ANKRD12, ANKRD17, ANKRD44, ANP32B, ANP32E, ANXA1, AOAH, AP2B1, AP3B1, AP3M2, APBA2, APBB1IP, APOLD1, APRT, ARB2A, ARF1, ARF6, ARFGEF1, ARGLU1, ARHGAP15, ARHGAP25, ARHGAP26, ARHGDIB, ARHGEF1, ARHGEF18, ARHGEF3, ARID1B, ARID2, ARID4B, ARID5A, ARIH1, ARL15, ARL4C, ARL6IP1, ARL6IP4, ARL6IP5, ARLN, ARPC1B, ARPC2, ARPC3, ARPC5, ASAP1, ASCC3, ASH1L, ASXL1, ATF4, ATF7IP, ATF7IP2, ATG7, ATM, ATOSA, ATP11B, ATP1A1, ATP2B1, ATP5F1A, ATP5F1D, ATP5F1E, ATP5IF1, ATP5MC2, ATP5MC3, ATP5ME, ATP5MF, ATP5MG, ATP5MJ, ATP5MK, ATP5PD, ATP5PF, ATP5PO, ATP6V0E1, ATP6V1G1, ATP8A1, ATP9B, ATRX, ATXN1, ATXN7L1, B2M, BABAM2, BACH2, BAZ1A, BBLN, BBX, BCAS3, BCL11B, BCLAF1, BICDL1, BICRAL, BIRC2, BIRC3, BIRC6, BLTP1, BNIP3L, BOD1L1, BPTF, BRAF, BRD10, BRD4, BRK1, BRWD1, BTBD9, BTF3, BTG1, BTG2, BTN3A2, BUB3, BZW1, C11orf58, C12orf57, C19orf53, C1QBP, C1orf56, C9orf78, CAB39, CACYBP, CALM1, CALM2, CALR, CAMK1D, CAMK2D, CAMK4, CAMKMT, CAMLG, CAP1, CARD11, CASK, CAST, CBL, CBLB, CBX3, CCDC85B, CCDC88C, CCDC91, CCM2, CCND2, CCND3, CCNH, CCNI, CCNL1, CCNY, CCR7, CCSER2, CCT3, CCT4, CCT8, CD164, CD2, CD247, CD37, CD3D, CD3E, CD3G, CD46, CD48, CD52, CD6, CD69, CD7, CD96, CD99, CDC14A, CDC37, CDC42, CDC42SE1, CDC42SE2, CDHR3, CDK13, CDK17, CDKAL1, CDKN1B, CDV3, CEBPB, CEBPZ, CELF1, CELF2, CEMIP2, CEP350, CEP85L, CFDP1, CFL1, CFLAR, CHCHD2, CHD2, CHORDC1, CHST11, CHURC1, CIB1, CIRBP, CLASP1, CLASP2, CLEC2B, CLIC1, CLK1, CMIP, CMPK1, CNBP, CNOT1, CNOT2, CNOT4, CNOT6L, CNST, COA1, COG5, COMMD6, COP1, COPS9, CORO1A, COTL1, COX4I1, COX5B, COX6A1, COX6B1, COX6C, COX7A2, COX7A2L, COX7B, COX7C, COX8A, COXFA4, CPQ, CREB1, CREBBP, CREBRF, CREM, CRIP1, CRLF3, CRYBG1, CSDE1, CSF3R, CSGALNACT1, CSGALNACT2, CSNK1A1, CSTB, CTSS, CUL3, CUTA, CUX1, CXCL8, CXCR4, CYBA, CYFIP2, CYLD, CYRIB, CYTH1, CYTIP, DAD1, DAZAP2, DBI, DDIT4, DDT, DDX17, DDX18, DDX21, DDX24, DDX39B, DDX3X, DDX46, DDX5, DDX6, DEK, DENND1A, DENND4A, DHX36, DIAPH1, DIP2A, DIP2B, DIPK1A, DLG1, DNAJA1, DNAJA2, DNAJB1, DNAJB14, DNAJC1, DNAJC8, DNM2, DOCK10, DOCK11, DOCK2, DOCK4, DOCK5, DOCK8, DOCK9, DPYD, DRAP1, DSTN, DUSP1, DUSP16, DYM, DYNC1H1, DYNLL1, DYRK1A, EDF1, EEF1A1, EEF1B2, EEF1D, EEF1G, EEF2, EEIG1, EHMT1, EID1, EIF1, EIF1AX, EIF1B, EIF2S2, EIF2S3, EIF3A, EIF3D, EIF3E, EIF3F, EIF3G, EIF3H, EIF3J, EIF3K, EIF3L, EIF3M, EIF4A1, EIF4A2, EIF4B, EIF4G2, EIF4G3, EIF5, EIF5B, ELF1, ELF2, ELK3, ELMO1, ELOB, EMB, EML4, EMP3, ENO1, EPB41, EPC1, ERBIN, ERC1, ERH, ERP29, ESYT2, ETV6, EVI2A, EVI2B, EVL, EXOC4, EZR, FAAH2, FAF1, FAM120B, FAM133B, FAM177A1, FAU, FBL, FBXL17, FBXL20, FBXO11, FBXW7, FCHSD2, FGD3, FHIT, FKBP5, FLI1, FLT3LG, FMNL1, FNBP1, FNDC3A, FNDC3B, FNIP1, FOS, FOXJ3, FOXN3, FOXO1, FOXO3, FOXP1, FRYL, FTH1, FTL, FUS, FUT8, FXR1, FXYD5, FYB1, FYN, G3BP1, G3BP2, GAB2, GABARAPL2, GADD45B, GAPDH, GARRE1, GATAD2B, GDI2, GIMAP1, GIMAP4, GIMAP5, GIMAP7, GLG1, GLIPR1, GLS, GMFG, GNAI2, GNAQ, GNAS, GNB1, GNG2, GNG5, GOLGA4, GPATCH8, GPBP1, GPCPD1, GPR183, GPSM3, GPX4, GRAP2, GRB2, GSK3B, GSTK1, GTF3A, GUK1, H1-10, H2AZ1, H2AZ2, H3-3A, H3-3B, H4C3, HADHA, HBA1, HBA2, HBB, HCST, HDAC4, HECA, HELB, HELZ, HERC1, HERC4, HIF1A, HIGD2A, HINT1, HIVEP2, HLA-A, HLA-B, HLA-C, HLA-E, HLA-F, HMGB1, HMGB2, HMGN1, HMGN2, HNRNPA0, HNRNPA1, HNRNPA2B1, HNRNPA3, HNRNPC, HNRNPDL, HNRNPF, HNRNPH1, HNRNPH3, HNRNPK, HNRNPR, HNRNPU, HNRNPUL1, HP1BP3, HPCAL1, HSP90AA1, HSP90AB1, HSP90B1, HSPA1A, HSPA1B, HSPA8, HSPB1, HSPD1, HSPE1, HSPH1, ICAM3, IDS, IER2, IFI16, IFITM2, IFNAR2, IGF1R, IK, IKZF1, IKZF3, IL2RG, IL32, IL6ST, IL7R, IMMP2L, INPP4A, INPP4B, INPP5D, IQGAP1, IQGAP2, IRF1, ISCU, ISG20, ITCH, ITFG1, ITGB1, ITK, ITM2A, ITM2B, ITPKB, ITPR2, ITSN2, IVNS1ABP, JAK1, JARID2, JAZF1, JMJD1C, JOSD1, JTB, JUN, JUNB, JUND, KANSL1, KAT6A, KAT6B, KDM2A, KDM4C, KDM6A, KDM7A, KHDRBS1, KIF2A, KLF12, KLF13, KLF2, KLF3, KLF6, KLHL24, KMT2C, KMT2E, KPNB1, KRAS, KRT10, KRTCAP2, KTN1, LAMTOR4, LAPTM5, LBR, LCK, LCP2, LDHA, LDHB, LDLRAD4, LEF1, LEPROTL1, LIMD2, LITAF, LPIN2, LPP, LRBA, LRCH3, LRRC8C, LRRFIP1, LSM14A, LSM5, LSM7, LSM8, LTB, LUC7L2, LYST, MACF1, MAL, MAML2, MAN1A2, MAP1LC3B, MAP3K1, MAP3K2, MAP3K5, MAP4K4, MARK3, MBD5, MBNL1, MBP, MCL1, MCUB, MDM4, MECP2, MED13, MED13L, MEF2A, METAP2, MGAT4A, MGAT5, MIER1, MIF, MKLN1, MLLT10, MLLT3, MON2, MORC3, MORF4L1, MPHOSPH8, MPP7, MRFAP1, MRPL20, MRPL57, MRPS21, MRTFA, MSI2, MSL3, MT-ATP6, MT-ATP8, MT-CO1, MT-CO2, MT-CO3, MT-CYB, MT-ND3, MT-ND4, MT-ND4L, MT-ND5, MT-ND6, MTDH, MTERF4, MTPN, MX2, MXD1, MXI1, MYCBP2, MYH9, MYL12A, MYL12B, MYL6, MYO1F, MYO9B, MZT2A, MZT2B, N4BP1, NABP1, NACA, NAMPT, NAP1L1, NAP1L4, NCF1, NCK2, NCOA1, NCOA2, NCOA3, NCOR1, NCOR2, NDUFA1, NDUFA11, NDUFA13, NDUFA3, NDUFB1, NDUFB11, NDUFB2, NDUFB4, NDUFB8, NDUFB9, NDUFC2, NDUFS5, NDUFV2, NEDD8, NEDD9, NEK7, NELL2, NFAT5, NFATC3, NFKB1, NFKBIA, NIN, NIPBL, NKTR, NLRC5, NLRP1, NME2, NOL7, NOP10, NOP53, NOSIP, NPM1, NR3C1, NR3C2, NRDC, NSA2, NSD1, NSMCE2, NUCKS1, NUCLEOLIN, NUMB, NUP98, OAZ1, OCIAD1, OCIAD2, OGA, OGT, ORMDL1, OSBPL8, OST4, OXNAD1, P2RY10, P2RY8, P4HA1, PA2G4, PABPC1, PABPC4, PACS1, PAFAH1B1, PAG1, PAIP2, PAM, PAN3, PARK7, PARP8, PATJ, PBXIP1, PCBP1, PCBP2, PCED1B, PCGF5, PCM1, PCMTD1, PCNP, PCNX1, PCNX2, PCSK7, PDCD4, PDE3B, PDE4D, PDE7A, PDIA3, PDS5A, PEBP1, PET100, PFDN5, PFKFB3, PFN1, PGK1, PHACTR2, PHC3, PHF20, PHF21A, PHF3, PHIP, PIAS1, PIBF1, PICALM, PIK3CB, PIK3CD, PIK3IP1, PIK3R1, PIK3R5, PIM1, PIP4K2A, PITPNC1, PKN2, PLAAT4, PLAC8, PLCG2, PLCL1, PLCL2, PLEKHA2, PLIN2, PNISR, PNN, PNRC1, POLR1D, POLR2L, POMP, PPA1, PPDPF, PPHLN1, PPIA, PPIB, PPIG, PPP1CB, PPP1R10, PPP1R12A, PPP1R16B, PPP1R2, PPP2R5C, PPP3CA, PPP3CC, PPP3R1, PPP6R2, PPP6R3, PRDM2, PRDX1, PRDX2, PRDX6, PREX1, PRKAG2, PRKCA, PRKCB, PRKCH, PRKCQ, PRKDC, PRKX, PRMT2, PRP4K, PRPF38B, PRPF40A, PRR13, PRRC2B, PRRC2C, PSIP1, PSMA1, PSMA7, PSMB1, PSMB8, PSMB9, PSME1, PTBP3, PTEN, PTGER4, PTGES3, PTMA, PTP4A2, PTPRA, PTPRC, PTPRJ, PUM1, PUM2, PURA, QKI, R3HDM2, RAB11A, RAB1A, RAB2A, RAB3GAP1, RAB7A, RABAC1, RABEP1, RABGAP1L, RABGEF1, RAC1, RAC2, RACK1, RAD21, RAD51B, RAF1, RALGAPA1, RALGAPA2, RAN, RAP1A, RAP1B, RAPGEF1, RAPGEF6, RASA1, RASA2, RASA3, RASGRF2, RASSF3, RB1, RB1CC1, RBL2, RBM25, RBM26, RBM3, RBM33, RBM39, RBM6, RBM8A, RBMS1, RBMX, RBPJ, RBX1, RC3H1, RCAN3, RERE, RESF1, RETREG1, REV3L, RFC1, RFTN1, RFX3, RGCC, RGS10, RHOA, RHOG, RHOH, RICTOR, RIF1, RIOK3, RIPOR2, RLF, RNASET2, RNF111, RNF125, RNF130, RNF145, RNF149, RNF19A, RNF216, RNF38, RNMT, ROCK1, RORA, RPL10, RPL10A, RPL11, RPL12, RPL13, RPL13A, RPL14, RPL15, RPL18, RPL18A, RPL19, RPL21, RPL22, RPL22L1, RPL23, RPL23A, RPL24, RPL26, RPL27, RPL27A, RPL28, RPL29, RPL3, RPL30, RPL31, RPL32, RPL34, RPL35, RPL35A, RPL36, RPL36A, RPL36AL, RPL37, RPL37A, RPL38, RPL39, RPL4, RPL41, RPL5, RPL6, RPL7, RPL7A, RPL7L1, RPL8, RPL9, RPLP0, RPLP1, RPLP2, RPRD2, RPS10, RPS11, RPS12, RPS13, RPS14, RPS15, RPS15A, RPS16, RPS18, RPS19, RPS2, RPS20, RPS21, RPS23, RPS24, RPS25, RPS26, RPS27, RPS27A, RPS27L, RPS28, RPS29, RPS3, RPS3A, RPS4X, RPS4Y1, RPS5, RPS6, RPS6KA3, RPS6KA5, RPS7, RPS8, RPS9, RPSA, RSBN1L, RSF1, RSL1D1, RSL24D1, RSRC2, RTF1, RTRAF, RUNX1, RWDD1, S100A10, S100A11, S100A4, S100A6, S1PR1, S1PR4, SAMSN1, SAP18, SARAF, SAT1, SATB1, SBDS, SBF2, SC5D, SCAPER, SCML4, SDCBP, SEC14L1, SEC61B, SEC61G, SEC62, SELENOH, SELENOK, SELENOW, SELL, SEM1, SEMA4D, SENP6, SENP7, SEPTIN6, SEPTIN7, SEPTIN9, SERBP1, SERF2, SERINC5, SERP1, SERPINB1, SET, SETD2, SETD5, SETX, SF1, SF3B1, SF3B2, SFMBT2, SFPQ, SGMS1, SH3BGRL, SH3BGRL3, SH3KBP1, SIK3, SIPA1L1, SKAP1, SKP1, SLA, SLC12A6, SLC25A3, SLC25A37, SLC25A5, SLC25A6, SLC38A1, SLC38A2, SLC4A7, SLFN5, SLTM, SMAP2, SMARCA2, SMARCC1, SMCHD1, SMG6, SMIM26, SMURF2, SMYD3, SNRK, SNRPB2, SNRPD2, SNRPF, SNRPG, SNU13, SNX6, SNX9, SOCS1, SOCS3, SOD1, SOD2, SON, SORL1, SOS1, SOS2, SP100, SP110, SP3, SPAG9, SPCS1, SPCS2, SPCS3, SPIDR, SPOCK2, SPPL3, SRGN, SRP14, SRP9, SRPK2, SRRM1, SRRM2, SRSF10, SRSF2, SRSF3, SRSF5, SRSF7, SRSF9, SSB, SSBP1, SSH2, SSR2, SSR4, ST13, ST6GAL1, STAG1, STAG2, STAT4, STAT5B, STIM1, STK10, STK17A, STK17B, STK38, STXBP5, SUB1, SUCLG2, SUMO1, SUMO2, SUPT3H, SYF2, SYNE1, SYNE2, SYNRG, SYTL3, TAB2, TAF10, TAF15, TAF1D, TAF3, TAF7, TAGLN2, TANC2, TANK, TAOK1, TAOK3, TAPBP, TBC1D15, TBC1D22A, TBC1D5, TBCA, TBL1X, TBL1XR1, TC2N, TCEA1, TCF12, TCF25, TCF7, TECR, TENT2, TERF2IP, TES, TGFBR2, TGOLN2, THADA, THEM4, THEMIS, THRAP3, TIMP1, TLE5, TLK1, TLN1, TMA7, TMBIM4, TMBIM6, TMCC1, TMCO1, TMEM123, TMEM131L, TMEM243, TMEM245, TMEM258, TMEM50A, TMEM59, TMF1, TMOD3, TMSB10, TMSB4X, TNFAIP3, TNFAIP8, TNFRSF1B, TNFRSF25, TNIK, TNRC6A, TNRC6B, TNRC6C, TOB1, TOMM20, TOMM7, TPI1, TPM3, TPM4, TPR, TPT1, TRA2A, TRA2B, TRAF3IP3, TRAM1, TRAPPC9, TRIP12, TRIR, TRMT112, TRPM7, TSC22D3, TSHZ2, TSPAN14, TSPO, TTC17, TTC3, TTC39C, TUT4, TUT7, TXK, TXNIP, U2SURP, UBA52, UBAC2, UBALD2, UBB, UBC, UBE2B, UBE2D2, UBE2D3, UBE2H, UBE2I, UBE2K, UBE2R2, UBL5, UBR1, UBR2, UBR5, UBXN1, UBXN4, UGP2, UMAD1, UQCR10, UQCR11, UQCRB, UQCRH, UQCRQ, URI1, USP15, USP25, USP3, USP33, USP34, USP47, USP9X, UTRN, UXT, VAMP2, VAPA, VDAC1, VDAC2, VIM, VMP1, VOPP1, VPS13B, VPS13C, VPS13D, VPS28, VPS8, VTI1A, WAC, WDR33, WDR70, WDR82, WIPF1, WNK1, WSB1, WTAP, WWOX, WWP1, XKR6, XPO6, XRN1, XRN2, XYLT1, YBX1, YPEL3, YPEL5, YWHAB, YWHAZ, YY1, ZBTB1, ZBTB20, ZC3H15, ZC3HAV1, ZCCHC7, ZDHHC20, ZEB1, ZFAND3, ZFC3H1, ZFP36, ZFP36L1, ZFP36L2, ZHX2, ZMYM2, ZNF148, ZNF207, ZNF292, ZNF33A, ZNF609, ZNF638, ZNF644, ZNF706, ZSWIM6
